Paper: PMC6738084
Source: Rummagene, which extracts columns of genes from supplementary tables. Genes are given as human symbols even where the study used another organism, and not in the table's order.

Column: 41416_2019_498_MOESM1_ESM.docx-1-Gene_human
Caption: we noted that their expression was almost undetectable in A2780, ECRF24 and HUVEC (Fig. **1**)  Supplementary Information
Genes (9): ANGPT2, CD34, CXCR4, DLL4, FLT1, FLT4, IGF2, KDR, UNC5B
